Paper: PMC3137903
Source: Rummagene, which extracts columns of genes from supplementary tables. Genes are given as human symbols even where the study used another organism, and not in the table's order.

Column: v1.xml-Table_1-Symbol
Genes (21): ROR2, CDK5R2, EPHA5, FLT4, LAMTOR3, TNK2, NEK3, AKAP3, AKAP9, TNK1, CDK15, PLK3, HK1, TWF1, TAOK3, PKN1, MAPK11, CALM1, GRK4, TWF2, STK10
